Paper: PMC12681265 (part 3 of 6)
Gene lists read by software from the paper's tables and supplementary files (Rummagene). Names were converted to human gene symbols, whatever the organism studied; row order is not kept.

Column: additional_file_7_(study_overlap)_ddaf160.xlsx-Overlap_X_Up_Down-Unnamed_7
Genes (7): ANOS1, GABRE, HMGN5, MAOB, RNF128, SLITRK4, ZFP92

Column: additional_file_7_(study_overlap)_ddaf160.xlsx-Overlap_X_Up_Down-RPE1_4Δ_3Δ
Genes (46): ANOS1, AP1S2, BGN, CASK, CDK16, CENPI, COL4A5, CTPS2, DDX3X, DMD, EIF1AX, ERCC6L, FANCB, FHL1, GLA, HCFC1, HMGB3, HUWE1, KIF4A, MED14, NHSL2, NXF3, OFD1, OGT, POLA1, RAB9A, RBBP7, RBMX, REPS2, SAT1, SCML1, SCML2, SLC25A53, SLC9A7, SMC1A, SPIN4, SUV39H1, SYAP1, THOC2, TXLNG, UBA1, UBE2A, USP9X, VMA21, ZBTB33, ZFX

Column: additional_file_7_(study_overlap)_ddaf160.xlsx-Overlap_X_Up_Down-Unnamed_9
Genes (38): ABCD1, ARSD, BCOR, BEX3, BEX4, CCDC120, CHRDL1, G6PD, GRIPAP1, HDX, IDH3G, IGBP1, KLHL13, MAGED1, MID1, MID1IP1, MTMR1, NUDT11, OPHN1, OTUD5, PGK1, PRAF2, PRICKLE3, PRPS1, RAB39B, RPL10, RPS4X, RRAGB, RTL8A, RTL8C, SEPTIN6, TBL1X, TCEAL3, TFE3, TMSB4X, TSPAN6, WDR45, ZNF630

Column: additional_file_7_(study_overlap)_ddaf160.xlsx-Overlap_X_Up_Down-Unnamed_12
Genes (11): AP1S2, DMD, EIF1AX, OFD1, REPS2, SAT1, SLC9A7, SYAP1, TXLNG, UBA1, ZFX

Column: additional_file_7_(study_overlap)_ddaf160.xlsx-Overlap_X_Up_Down-Unnamed_17
Genes (18): ARHGAP4, ARMCX1, CHRDL1, COL4A6, GSPT2, KLHL4, L1CAM, MAGEH1, PLP1, PLS3, PPP1R3F, PUDP, RTL8B, SEPTIN6, SMIM10, SRPX2, TMEM47, VGLL1

Column: additional_file_7_(study_overlap)_ddaf160.xlsx-Overlap_X_Up_Down-Unnamed_18
Genes (26): ANOS1, CASK, CENPI, COL4A5, DDX3X, ERCC6L, FANCB, FHL1, GLA, HCFC1, HMGB3, HUWE1, KIF4A, OGT, POLA1, RBMX, SCML1, SCML2, SLC25A53, SMC1A, SPIN4, SUV39H1, THOC2, UBE2A, VMA21, ZBTB33

Column: additional_file_7_(study_overlap)_ddaf160.xlsx-Overlap_X_Up_Down-Unnamed_19
Genes (63): ABCD1, ACOT9, APOO, CLCN4, CSAG1, CXCR3, CYBB, DCAF8L1, DCAF8L2, DDX53, EIF2S3, ELF4, FAM133A, FMR1NB, GABRQ, GCNA, GEMIN8, GPR174, GRIA3, HEPH, HSD17B10, IL13RA1, IL2RG, IQSEC2, JADE3, KDM5C, LRCH2, MAGEA12, MAGEA3, MAGEA6, MAGEB1, MAGEB6, MAGEC1, MAGEC2, MAP7D2, MID1IP1, MSN, NHS, OTUD5, P2RY10, PAGE2, PAGE5, PHEX, PIM2, PPEF1, PPP4R3C, RPGR, RPS4X, RS1, SASH3, SH3KBP1, SMARCA1, SMPX, SSX1, SYN1, TASL, TEX13C, TLR7, TMEM255A, TRAPPC2, TRO, TSPAN7, WWC3

Column: additional_file_7_(study_overlap)_ddaf160.xlsx-Overlap_X_Up_Down-Unnamed_20
Genes (55): ABCB7, ARMCX3, ATG4A, ATP7A, ATRX, BEX2, BEX5, CACNA1F, CCDC22, COX7B, DOCK11, FAAH2, FAM50A, GK, HDAC6, IGBP1, ITGB1BP2, ITM2A, KCND1, MAGED1, MAGED2, MAGT1, MCF2, NDUFA1, NUP62CL, PDZD11, PIN4, PNPLA4, PRAF2, RBM3, RBM41, RENBP, RRAGB, SHROOM4, SPIN2A, STARD8, SYP, TAF9B, TAFAZZIN, TBC1D25, TCEAL4, TCEAL5, TCEAL7, TCEAL9, TRMT2B, TSPYL2, VCF2, WDR13, WDR45, XAGE1A, XAGE1B, XAGE2, ZNF41, ZNF630, ZNF674

Column: additional_file_7_(study_overlap)_ddaf160.xlsx-Overlap_X_Up_Down-Upregulated_genes_1
Genes (29): AP1S2, ASB9, BEX4, BGN, CDK16, CTPS2, CXorf38, DMD, EIF1AX, LOC101059915, MAGEB2, MED14, NHSL2, NXF3, OFD1, POF1B, RAB9A, RBBP7, REPS2, SAT1, SLC9A7, STS, SYAP1, TCEAL8, TSC22D3, TXLNG, UBA1, USP9X, ZFX

Column: additional_file_7_(study_overlap)_ddaf160.xlsx-Overlap_X_Up_Down-Unnamed_30
Genes (6): ANOS1, GABRE, HMGN5, MAOB, RNF128, SLITRK4

Column: additional_file_7_(study_overlap)_ddaf160.xlsx-Overlap_X_Up_Down-Unnamed_31
Genes (26): AMER1, AR, ARHGAP4, ARHGEF6, CCNQ, CD99L2, CLCN4, DUSP9, EFHC2, ELF4, FGD1, FGF13, GSPT2, HPRT1, LAMP2, MAGEC1, PIM2, PNMA3, PNMA6A, POF1B, RHOXF2B, RPA4, SLC10A3, SLC25A43, SMARCA1, TMEM164

Column: additional_file_7_(study_overlap)_ddaf160.xlsx-Overlap_X_Up_Down-Unnamed_32
Genes (36): ABCD1, ARSD, BCOR, BEX3, BEX4, CCDC120, CHRDL1, G6PD, GRIPAP1, HDX, IDH3G, IGBP1, KLHL13, MID1, MID1IP1, MTMR1, NUDT11, OPHN1, OTUD5, PGK1, PRAF2, PRICKLE3, PRPS1, RAB39B, RPL10, RPS4X, RRAGB, RTL8A, RTL8C, TBL1X, TCEAL3, TFE3, TMSB4X, TSPAN6, WDR45, ZNF630

Column: additional_file_7_(study_overlap)_ddaf160.xlsx-Overlap_autosomes_Up_Down-IMR90
Genes (18): CALU, CPD, ERRFI1, FN1, HSPB6, IL6ST, LOX, MMP1, P3H2, RGS4, SCUBE3, SERPINB7, SERPINE1, TGM2, TIMP2, TIMP3, TM4SF1, UACA

Column: additional_file_7_(study_overlap)_ddaf160.xlsx-Overlap_autosomes_Up_Down-Unnamed_1
Genes (21): ACTA2, CEMIP, FTL, GAS6, LGALS1, MDK, NDUFA13, PCOLCE, RPL13A, RPL18A, RPL28, RPL35, RPL36, RPL37, RPL37A, RPS15, RPS16, RPS19, TAGLN, TNC, TPM2

Column: additional_file_7_(study_overlap)_ddaf160.xlsx-Overlap_autosomes_Up_Down-GM12878
Genes (338): A4GALT, ABCG1, ACADVL, ADA, ADORA2B, AGPAT4, AHNAK, AHR, AICDA, ALDH1L1, ANK3, ANKRD30A, ANXA1, ANXA2, ANXA4, AOAH, AOC1, AP1G2, APELA, APOL1, ARHGEF10L, ARHGEF28, ARSB, ASAH1, ATP6V1G1, BACE2, BASP1, BBOX1, BDKRB2, BMP7, BST2, C1orf21, CALM2, CAP2, CAPN2, CASKIN2, CCDC169-SOHLH2, CCNA1, CCR7, CCSAP, CD226, CD44, CD83, CD93, CDC14B, CDC42BPA, CDCA7, CDH1, CDHR1, CDK19, CFAP57, CHN2, CHST3, CKAP4, CLECL1, CLINT1, CNN3, COL1A1, COL28A1, COL4A3, CPA4, CPNE1, CPNE4, CREB3L3, CSTB, CTSC, CTSD, CTSE, CYB561A3, CYP1A1, CYS1, CYSLTR2, CYTIP, DCAF4L2, DDX60, DDX60L, DEPTOR, DGKB, DHRS2, DNAAF9, DNAH9, DPYSL3, DTX1, DTX3L, DTX4, DUSP5, EFNA5, EIF2S3B, EML1, EMP2, ENPP2, EPB41L1, EPHA4, EPSTI1, ESPN, ETV6, EYA2, EZR, F2R, F5, FAR2, FBN1, FDX1, FHL2, FN1, FNDC3B, FRMD4A, FRY, FUCA1, FYB1, GADD45A, GALM, GALNT10, GALNT2, GBP1, GCNT3, GLIS3, GMPR, GNG12, GOLM1, GPAT3, GPR15LG, GPRC5C, GRAMD2B, GSN, H1-0, HBE1, HCK, HES2, HGSNAT, HHLA2, HIP1R, HNRNPLL, HOMER3, IFI6, IFIT1, IFIT2, IFIT3, IFITM1, IGFBP3, IGL, IL1B, IL1R1, IL1R2, IL23R, IL6ST, INPP5F, IPCEF1, ISG15, ISG20, ITGA1, ITGB8, ITM2B, ITM2C, JAK1, JCHAIN, KDM5B, KIFAP3, KRAS, KRT17, KRT18, LAMA1, LAMB1, LAMC1, LDLRAD4, LGALS3, LGALS3BP, LGALS9, LGMN, LGR4, LHCGR, LHFPL2, LIMS1, LLGL2, LPXN, LRP1, LRRK2, LTK, LZTFL1, MACC1, MACROD2, MAML3, MBD2, MDK, MFGE8, MGST1, MMP7, MPEG1, MVP, MX1, MYH10, MYL12B, MYO10, MYO1B, MYO5B, MYOF, NAV1, NFKBIZ, NHSL3, NIBAN1, NIBAN2, NT5E, OAS1, OAS2, OAS3, OASL, OR51B4, OR51B5, OSBPL6, PALLD, PAPLN, PARM1, PARP9, PBX3, PDE4B, PDE7A, PERP, PGGHG, PLA1A, PLAAT3, PLAC8, PLEKHG3, PLIN2, PLXNA2, PLXNB1, PMAIP1, PRDM1, PREX2, PRLR, PRRX1, PSAP, PSTPIP2, PTK7, PTPRF, PTPRJ, PTPRM, PTPRN2, RAB38, RABGAP1L, RAPGEF4, RASSF6, RB1, RCBTB2, RDX, RGS9, RHEX, RIPOR2, RNF170, RORA, ROS1, S1PR1, SALL4, SAMSN1, SCARB2, SCIN, SELENOP, SELL, SEMA6A, SERPINB1, SERPINB9, SESN3, SGMS1, SGMS2, SH3BP5, SH3PXD2B, SHANK2, SIRAL2, SLC22A23, SLC25A21, SLC25A29, SLC2A5, SLC44A5, SLC9A2, SLC9A9, SLCO3A1, SMAD3, SMARCA2, SMOX, SNAP91, SNRPN, SNTB1, SNURF, SOHLH2, SORBS2, SORBS3, SOX13, SOX18, SP100, SP110, ST6GALNAC2, STAT1, STX7, SULF2, SULT1B1, SYTL3, TANK, TCFL5, TEX19, TFF2, TGFBI, TLR4, TMEM120A, TMEM131, TMEM132A, TMEM213, TMEM37, TMSB10, TMX4, TNFAIP2, TNFRSF11A, TNFRSF17, TNFRSF21, TNFSF15, TNFSF4, TRANK1, TRIB1, TRIM22, TRIM29, TSHZ2, TSPYL5, TUBA3C, TUBB4A, TYK2, TYMP, UNC5C, VANGL2, VCAN, VIL1, VIM, VPS37B, WDFY1, WHRN, WNT5A, XAF1, ZC3H12C, ZNF385A, ZNF608, ZNF626

Column: additional_file_7_(study_overlap)_ddaf160.xlsx-Overlap_autosomes_Up_Down-Unnamed_3
Genes (278): AASS, ABCA10, ABCE1, ABLIM1, ACSL3, ADAM22, ADCY3, ADGRL2, AFAP1L2, AGFG1, AHCY, AKAP13, AKR1A1, ALDOC, ANP32B, ARRB1, ASNS, ASPM, ATAD5, ATF4, ATP10D, ATP13A3, ATP1A1, ATR, BCAT1, BCHE, BMP2, BRI3BP, BUB1B, C1orf115, CAMK4, CBX5, CCDC85A, CCNA2, CCNB1, CCNB2, CCT5, CD22, CD28, CDC20, CDC42EP3, CDCA3, CDK1, CDK5R1, CDK6, CDKN3, CENPE, CENPF, CEP350, CKAP5, CKS2, CLEC17A, CLIC6, CNTLN, CNTNAP4, COTL1, CREB5, CRYBG1, CSF2RB, CXCR4, CYP51A1, DARS1, DDX21, DDX39A, DEK, DHCR24, DHX15, DLGAP5, DMRT1, DNASE1L3, DOCK2, DOCK8, EDEM1, EEF2, EIF2A, EIF3D, EIF3E, EIF3L, EIF4A1, EIF4B, ELAVL2, EMID1, EOMES, EPRS1, ETS1, F13A1, FADS1, FADS2, FAM111A, FANCI, FCRLA, FDPS, FEZ1, FHOD3, FMNL3, FTH1, GABRA4, GFOD1, GFPT1, GOT2, GSDME, HADHA, HELLS, HK2, HMGA2, HMGB2, HMGCR, HMGCS1, HMMR, HNRNPA2B1, IARS1, ILF3, IMPDH2, IPO5, ITGA9, ITGB3, KIF11, KIF20A, KIF20B, KIF2C, KIF3B, KIF5B, KNL1, KPNA2, KPNB1, KSR1, LCP1, LCP2, LDHB, LDLR, LIMA1, LMNA, LMNB1, LMO3, LPGAT1, MCM3, MCM4, MCM6, MCM8, MED1, MEOX1, MEOX2, MKI67, MKNK2, MLEC, MOB3A, MRPL3, MRPS27, MSMO1, MTHFD1, MYBL2, MYC, NAP1L1, NASP, NCAPD2, NCAPD3, NDC1, NEMP1, NMT1, NOLC1, NPM1, NPNT, NSD2, NUCLEOLIN, NUDT16, NUDT21, NUFIP2, PA2G4, PABPC1, PAICS, PALM2AKAP2, PANK3, PARP1, PARVG, PASK, PEG10, PHGDH, PIEZO2, PLK1, PLOD2, PM20D2, POLD2, POU6F2, PPP1R15B, PPP1R16B, PRC1, PRDX1, PRKCH, PRKDC, PRR11, PSAT1, PSTPIP1, PTBP3, PTPN6, PTPRG, RACGAP1, RAD21, RAN, RASGRP1, RASSF5, RCC1, ROBO1, ROBO2, RPL22L1, RPL26, RPL27, RPL3, RPL5, RPL6, RPS13, RPS24, RPS6, RPSA2, RRP1B, RUBCNL, S100A4, SACS, SAMD5, SCD, SDC1, SELENOI, SERPINB10, SETD5, SGO2, SH2B3, SH3RF3, SHMT2, SLC13A3, SLC16A7, SLC43A3, SLC5A3, SLC7A5, SLC8A1, SMC2, SMC4, SMC6, SNX5, SPAG5, SPCS3, SQLE, SREBF2, SRGN, SRSF1, SRSF3, SSRP1, STAG3, STRBP, SULF1, SUPT16H, SYNCRIP, SYNE1, SYNE3, SYPL1, SYTL2, TACC1, TCERG1, TCL1A, TENM3, TGM5, TIAL1, TKT, TLR10, TLR6, TMPO, TNFAIP8, TNFRSF10B, TOP2A, TOX2, TPX2, TRPV3, TSC22D1, XCL1, YARS1, YOD1, ZBTB38, ZC3H11A, ZMIZ1, ZNF318

Column: additional_file_7_(study_overlap)_ddaf160.xlsx-Overlap_autosomes_Up_Down-K562_WD_SD
Genes (480): A2M, ABCA5, ABLIM1, ABLIM3, ABTB2, ACCS, ACE, ACRBP, ACSM3, ACTA2, ACTMAP, ADGRV1, ADRB2, AFAP1, AGAP6, AGMO, AGPAT4, AHI1, AIG1, AIM2, AK9, AKAP19, AKNA, AKR1A1, ALG9, AMN1, ANAPC16, ANK3, ANKRD44, ANXA1, ANXA5, APIP, AREG, ARG2, ARHGAP18, ARHGAP25, ARHGAP26, ARHGEF25, ARPC4-TTLL3, ARRDC4, ASB15, ASCC1, ASIC3, ASS1, ASXL1, ATF5, ATG2B, ATOSA, ATP2A3, ATP5F1D, ATP5ME, ATP5MF, ATP5MF-PTCD1, ATP9A, ATPAF1, BBOF1, BCAT1, BEND7, BEST1, BET1, BMP10, BRICD5, BRSK1, BTBD1, C21orf58, C4orf33, CA11, CA13, CALCOCO1, CALCOCO2, CAMK2N1, CAMLG, CAMTA2, CAPN11, CAPNS2, CARS1, CATSPER1, CCDC163, CCDC17, CCDC28A, CCM2, CCNDBP1, CCPG1, CCR4, CD163L1, CD22, CD226, CD52, CDRT4, CEBPG, CFAP161, CHCHD3, CIAO2A, CIB2, CLCN6, CLEC2B, CMKLR1, CMTR1, CNN1, COMMD3, COX5A, COX6B1, COXFA4, COXFA4L2, CPT1B, CSRP1, CTR9, CYP2R1, DAP, DCSTAMP, DCTN2, DCTN6, DENND6B, DEUP1, DIRAS3, DLX2, DMBX1, DNAJB9, DNALI1, DOCK8, DPH6, DPPA4, DTNA, EAF2, ECE1, EFCAB8, EGFLAM, EHD3, EID1, EIF1B, EIF4EBP3, ELOVL7, ENTPD3, EPHX2, EPSTI1, ERCC1, ERICH2, ERV3-1-ZNF117, ETFDH, ETS1, EVC2, EXOC3L4, EXOC6, F2RL2, FAM107B, FAM193B, FAM229A, FAM241A, FAM3C, FAM43A, FBXL13, FBXO32, FHIT, FILIP1L, FOXH1, FPGT, FUT1, FXYD5, FYB1, GABRA2, GALK2, GARS1, GCAT, GDAP1L1, GDPD4, GDPD5, GFAP, GFY, GGACT, GGT7, GIMAP6, GIPC3, GIPR, GOLM2, GOT1, GRAP2, GRHL1, GRIK1, GSKIP, GSTZ1, GTPBP10, GTPBP2, GULP1, H2AC12, HAMP, HAUS5, HAX1, HBE1, HDGFL3, HEBP2, HEY1, HEY2, HFM1, HID1, HIVEP3, HSPA6, HSPB3, IFI16, IFRD1, IFT172, IFT46, IL16, IL18, IL20RB, IL23A, IL6, IMMP2L, ING3, INHBE, INO80C, INPP5B, INPP5J, ITPKA, IVD, IZUMO1, JHY, JMJD7-PLA2G4B, KCND2, KCNT2, KIAA0513, KIAA1328, KIF5A, KIFAP3, KLC4, KRIT1, KRT79, LAT2, LCAT, LGALS9, LIMS1, LMO2, LMOD1, LNPK, LOC102724737, LOC112267992, LONP1, LPCAT2, LRP3, LRRC39, LRRC71, LRRK2, LSM8, LTK, LYPLAL1, MAG, MAGI1, MAMDC4, MAN2C1, MAP2K5, MAP3K5, MAPDA, MBD6, MCEMP1, MEF2B, MFAP3L, MFGE8, MICAL1, MICAL2, MICOS10, MLXIP, MMP19, MORF4L1, MPC1, MPP7, MSS51, MT2A, MUTYH, MYL6B, MYLK, MYO1D, MYO3B, MYOM1, NAV1, NDUFA5, NDUFS7, NNMT, NOL3, NOP53, NOTUM, NR3C1, NR5A2, NRGN, NUPR1, NXPH4, ODAD4, OR2AT4, OSBPL5, PABPC1L, PAFAH2, PBX1, PDCD2, PDE8A, PDLIM1, PERP, PEX12, PHC1, PHF10, PHF21A, PHGDH, PIERCE2, PILRB, PINK1, PIP4P2, PITX2, PLA2G4B, PLAT, PLEKHA5, PLEKHG2, POLD4, PPFIBP1, PPIP5K1, PPM1N, PPP1R14C, PPP1R35, PPP2R3C, PPP2R5B, PPP3CB, PRKCZ, PRSS16, PSAT1, PSTPIP2, PTK2B, PTPN12, PTPN14, PTPRCAP, PTPRH, PYROXD1, R3HDM4, RAB27A, RAB6A, RAB6B, RAB7B, RAP1GAP2, RASIP1, RBCK1, RD3L, RFPL4B, RGS10, RGS3, RINT1, RIOK3, RIPK2, RIPOR3, RMP24, RNF138, RNF207, RNF43, RNFT2, ROBO3, RPL11, RPL14, RPL22, RPL4, RPS12, RPS8, RSL24D1, RTN4, RUNX1T1, RUSF1, S100P, SAMSN1, SAP25, SCAND3, SCART1, SCN7A, SCRN3, SCX, SDHAF3, SDHB, SDHD, SEC11A, SEC31B, SEM1, SERF2, SERHL2, SGCG, SH3BGR, SH3GL3, SH3TC1, SKAP2, SLC22A5, SLC24A2, SLC25A16, SLC30A10, SLC35E2B, SLC43A1, SLC44A1, SLC6A9, SLC9A8, SLCO2B1, SMIM38, SMYD3, SNTA1, SOX5, SP6, SPACA6, SPAG6, SPATA13, SPPL2A, SRI, SRP14, STC1, STX12, STX5, STXBP2, SUCLG1, SYF2, SYNPO2L, SYTL1, SZT2, TBC1D32, TBC1D7, TBC1D7-LOC100130357, TBC1D8, TCEA1, TCP11L2, TECPR1, TES, TFPI2, TGFBR2, THAP5, TM6SF1, TMEM225B, TMEM59, TMEM80, TMEM88, TMTC2, TNFRSF6B, TNNI3, TP53I11, TPT1, TRAM1, TRAPPC8, TRB, TRIB3, TRNAU1AP, TRPM4, TSC22D1, TSEN15, TSLP, TSPAN13, TTC7B, TTLL3, TTLL7, TTN, TVP23C-CDRT4, U2AF1L4, UBASH3B, UBE2Q2, UPK3BL1, UQCRB, UQCRH, UQCRHL, UROD, USF2, USP20, USP3, USP35, VAT1L, VEGFA, VEPH1, VLDLR, VMA22, WARS1, WIPI1, YARS1, YJU2B, ZFAND1, ZFP69, ZMYND10, ZNF117, ZNF181, ZNF277, ZNF397, ZNF438, ZNF655, ZNF662, ZNF880, ZSCAN21, ZSCAN30

Column: additional_file_7_(study_overlap)_ddaf160.xlsx-Overlap_autosomes_Up_Down-Unnamed_5
Genes (1253): ABCA13, ABCA8, ABCF3, ABCG2, ABRACL, ABTB2, ACOT11, ACSF2, ACSS1, ACVR1B, ACVRL1, ADA, ADAM11, ADAM19, ADAM22, ADAMTS10, ADAMTS9, ADAP1, ADAR, ADARB1, ADCY6, ADCY9, ADD1, ADD2, ADGRA3, ADGRG5, ADORA2A, ADORA2B, AEBP1, AHCYL2, AHNAK, AHSA1, AIF1L, AK4, AKAP12, AKR1B1, ALDH1A1, ALDH1B1, ALG1, ALX4, AMACR, AMD1, AMIGO1, AMOTL1, ANAPC1, ANKEF1, ANKH, ANKLE1, ANKRD17, ANKRD27, ANKRD33B, ANKRD63, ANO9, ANXA6, AOPEP, AP1S3, AP2M1, AP3B1, AP5B1, APBB2, APMAP, APOBR, APOE, APOL1, AQP1, AQP3, ARF3, ARHGAP15, ARHGAP22, ARHGAP39, ARHGAP8, ARHGDIB, ARHGDIG, ARHGEF17, ARHGEF3, ARHGEF40, ARID5B, ARL6IP1, ARL8A, ARMC9, ARSB, ASAH1, ASAP2, ASB13, ASIC1, ASPNAT, ASTN2, ATP13A3, ATP1B3, ATP2A2, ATP6V0E2, ATP8B4, ATR, ATRN, ATXN1L, ATXN7L3B, AVPI1, AXL, B3GNT5, B3GNT8, B4GALT5, BAG5, BAK1, BCAM, BCAR1, BCAS4, BCL2, BCL2L11, BCL6B, BCL7A, BCL9L, BCR, BEGAIN, BID, BIRC3, BLMH, BLTP2, BMAL2, BMP8B, BOK, BRI3BP, BST2, BTBD9, BTN2A2, BTN3A1, BTN3A2, BTN3A3, C11orf21, C1orf116, C1orf198, C3orf18, C3orf70, C8orf33, C8orf44-SGK3, CA7, CABLES1, CALN1, CALR, CAMK2D, CAMSAP2, CARD10, CARM1, CASKIN2, CASP4, CASP8, CAVIN1, CBX2, CBX6, CCAR2, CCDC102A, CCDC112, CCDC116, CCDC169-SOHLH2, CCDC71, CCDC74A, CCDC80, CCDC86, CCN1, CCND1, CCNE1, CCNE2, CD101, CD109, CD24, CD276, CD320, CD33, CD36, CD40, CD44, CD53, CD82, CD9, CDC14B, CDC25A, CDC42BPA, CDC42EP3, CDC42EP4, CDC50A, CDCA5, CDCA7L, CDH18, CDK12, CDK2AP1, CEBPE, CECR2, CENPB, CENPO, CEP41, CEP68, CERS1, CERS4, CERS6, CES3, CFH, CGN, CHDH, CHERP, CHRD, CHST10, CHST2, CHTF8, CIBAR1, CLCF1, CLCN2, CLP1, CLPTM1, CLTCL1, CLU, CLUH, CMBL, CMTM7, CNNM3, CNOT9, CNP, CNTNAP3B, COBL, COBLL1, COL18A1, COL4A2, COLEC11, COLGALT1, COMMD2, CPD, CPLANE1, CPNE1, CPNE2, CPNE8, CPPED1, CR2, CRACR2A, CRB2, CRIM1, CRKL, CRYBG3, CSF1, CSNK1E, CSNK2A3, CSPG4, CSPG5, CSRP1, CSRP2, CST3, CTDSPL, CTSF, CTSS, CTSV, CTTNBP2NL, CXCL8, CXCR4, CYB5A, CYB5D1, CYBRD1, CYP2S1, CYP3A5, CYTH4, DCBLD1, DCT, DCTN1, DCTPP1, DDX19A, DDX23, DDX28, DDX6, DEGS1, DENND1C, DENND5B, DEPP1, DERPC, DGAT2, DHCR24, DHRS9, DHX15, DHX36, DHX37, DIAPH1, DICER1, DIRAS1, DIXDC1, DLK1, DLL3, DLX4, DNAJB1, DNAJC12, DNM2, DOCK7, DOHH, DOK1, DOK4, DOLK, DOP1B, DRAM1, DSTYK, DTNA, DUSP10, DUSP3, DUSP7, DVL3, DYNLL2, DYRK2, DYSF, E2F4, EED, EEF1AKMT4, EEF1AKMT4-ECE2, EEIG2, EEPD1, EFEMP1, EFHD1, EFHD2, EFNA1, EFNA3, EFNB2, EGFLAM, EGR1, EHHADH, EIF1AD, EIF2AK2, EIF4G1, EIF4G2, ELFN1, ELK3, ELOVL2, EMILIN2, EMP2, ENAH, ENC1, EPAS1, EPHB6, EPHX1, EPPK1, EPX, ERF, ERGIC1, ERMP1, ERRFI1, ESPN, ESPNL, EVC, EVI2B, EYS, FAM117A, FAM13B, FAM161A, FAM168A, FAM168B, FAM171A1, FAM171A2, FAM174A, FAM178B, FAM222A, FAM47E, FAM47E-STBD1, FAM53C, FAM78A, FAR2, FARP2, FAS, FASN, FAT1, FBXL2, FBXO41, FBXO45, FGD4, FGFR1, FHAD1, FHDC1, FJX1, FKBP9, FMNL2, FN1, FNBP1, FNDC10, FNIP2, FOSL1, FOSL2, FOXL2, FOXO1, FOXO3B, FOXRED2, FSTL5, FTO, FUBP3, FUT4, FYN, FZD2, FZD4, G3BP1, GAA, GAL, GALM, GALNT18, GALNT2, GALNT6, GAREM2, GARNL3, GATA5, GBE1, GBX2, GCDH, GDA, GDAP1, GDF1, GEMIN4, GEMIN5, GET3, GFM1, GFOD1, GGT1, GIGYF2, GJA3, GJC1, GM2A, GNAI2, GNB4, GNG12, GNPDA1, GNS, GOLM1, GPAM, GPAT3, GPATCH2, GPATCH8, GPR137B, GPR155, GPR157, GPR161, GPR63, GPR85, GPRC5C, GPRIN1, GPSM1, GPX8, GRB7, GREB1, GRK3, GRN, GRWD1, GSTM2, GSTM3, GTF2I, GTF3C1, GTF3C4, GUCD1, GXYLT2, H2AC13, H2AX, H6PD, HBA2, HDAC11, HDAC9, HDC, HDGFL1, HEG1, HELZ2, HES2, HEYL, HIC2, HIF1AN, HIVEP2, HK2, HOMER1, HOXB13, HOXC12, HOXD13, HPS3, HPS6, HPSE, HS1BP3, HS6ST1, HSD11B2, HSD3B7, HSP90AA1, HSP90AB1, HSPA8, HSPB1, HSPH1, HTR7, HYAL1, HYAL2, ICAM1, ICAM3, IER2, IER5, IFFO2, IFIH1, IFIT2, IFIT3, IFITM1, IFNGR2, IFT54, IGFBP4, IGFBP5, IKBKE, IKZF3, IL17RB, IL18R1, IL18RAP, IL1R1, IL1RAP, IL4R, IL6R, INF2, INTS5, IQCE, IQGAP2, IQSEC1, IRAG2, IRF1, IRF2BPL, IRS1, ISG20L2, ITGAM, ITGB2, ITGB3, ITGBL1, ITPR2, ITPRID2, ITSN1, JADE2, JARID2, JDP2, JPT2, JUNB, KANK1, KANK2, KAZN, KCNC4, KCNJ8, KCNN1, KCNQ4, KCNQ5, KCTD10, KCTD5, KDM2B, KEAP1, KHSRP, KIAA0040, KIAA0930, KIAA2013, KIF17, KIF1A, KIF1B, KIF7, KIRREL1, KIT, KLF1, KLF13, KLF16, KLHL21, KLHL22, KPNA4, KREMEN2, KRT10, LAMC1, LAMP1, LAPTM5, LARS2, LATS2, LBH, LCP1, LCP2, LDLR, LDLRAD3, LEPR, LFNG, LGALS12, LGMN, LGR4, LHX6, LIFR, LINGO1, LIPA, LIPH, LITAF, LMNB1, LMNB2, LOC102723996, LOC102724159, LOC105375816, LOC112268458, LOXL2, LPCAT1, LRFN1, LRFN3, LRFN4, LRFN5, LRG1, LRP11, LRP4, LRRC20, LRRC58, LRRC8A, LRRC8E, LRRK2, LSG1, LSS, LTBR, LURAP1L, LUZP1, LYZ, M6PR, MAFK, MAGEF1, MAGI3, MAML3, MANEAL, MAP1S, MAP2K3, MAP3K21, MAP7, MARCHF8, MARCKS, MARS2, MARVELD1, MAT2A, MATCAP2, MATK, MBNL1, MBOAT7, MCCC2, MCIDAS, MCM10, MCM2, MCM3, MCM4, MCUB, MED1, MED13L, MELTF, MERTK, METTL13, METTL16, METTL8, MFSD1, MFSD2A, MGAT3, MGAT5, MIEF1, MINDY4, MLC1, MLEC, MLLT3, MMP15, MNX1, MOCS3, MPDZ, MPP2, MPP3, MPZL3, MR1, MRAS, MRI1, MRPL49, MRTFB, MSANTD3-TMEFF1, MSH6, MST1R, MTARC1, MUC19, MVP, MXRA7, MXRA8, MYBBP1A, MYD88, MYO1F, MYO6, NAAA, NACC1, NACC2, NAGPA, NBL1, NBPF14, NBPF19, NBPF26, NBPF3, NCALD, NCBP2AS2, NCEH1, NCK2, NCKAP1L, NCOA2, NCR3LG1, NCS1, NDRG1, NDST1, NEFH, NEK6, NETO2, NEU3, NFE2L3, NFILZ, NFIX, NFYA, NGEF, NIBAN2, NIBAN3, NIN, NINJ1, NINJ2, NINL, NKX2-2, NLN, NLRX1, NME4, NMT2, NMU, NOD1, NOMO2, NOP16, NOP2, NOTCH1, NOTCH2, NOTCH2NLC, NOTCH2NLR, NPAS2, NPL, NPTXR, NR2F1, NR4A1, NRARP, NRIP3, NRROS, NRTN, NSD1, NTS, NTSR1, NUAK2, NUCLEOLIN, NUFIP2, NUMBL, NUP153, NUP214, NYNRIN, OAS3, OAT, OR51B5, OR51I1, ORMDL3, OSBP2, OSGIN1, OSMR, OXSR1, P2RX5, PAK1, PAK2, PALD1, PALM, PALMD, PAM, PANK1, PAQR4, PAQR8, PARD3, PARD3B, PARP1, PARP4, PARVB, PATL1, PAX6, PBX4, PCOLCE2, PCSK9, PCYOX1, PCYT1A, PDE11A, PDE1B, PDE4A, PDIA2, PDLIM2, PEBP1, PECR, PELI3, PES1, PGAM5, PGAP1, PGLYRP4, PHACTR1, PHACTR2, PHLDA1, PHLPP1, PIERCE1, PIK3C2B, PIK3CA, PIK3CB, PIK3CD, PIK3R1, PITX1, PKD2, PKDCC, PKIG, PKM, PKP2, PLA2G3, PLA2G4A, PLAU, PLBD1, PLCG2, PLD6, PLEK, PLEKHA1, PLEKHA2, PLEKHG6, PLEKHH2, PLEKHO2, PLK5, PLPP3, PLPPR3, PLXNA1, PLXNA2, PLXND1, PM20D2, PMP22, PMPCA, PNMA8A, PNPO, PODXL, PODXL2, POFUT1, POFUT4, POGK, POGLUT3, POLE3, POLR1F, POLR1G, POLR2H, POMGNT2, POMK, PPID, PPIP5K2, PPM1E, PPM1H, PPP1R16B, PPP1R26, PPP3CA, PPRC1, PRDM9, PREX1, PREX2, PRG2, PRKAR1B, PRKCE, PRKCH, PRKCI, PRMT2IP, PROCR, PRPF4, PRR12, PRR16, PRR19, PRR5, PRR5-ARHGAP8, PRXL2A, PSMD11, PSMD2, PSMD5, PSME3, PTGER3, PTGFRN, PTGS1, PTK7, PTPN22, PTPN6, PTPN7, PTPRB, PTPRF, PTPRJ, PTPRR, PTPRS, PVR, PWP2, PWWP2B, PYGL, QDPR, QPRT, QTRT2, RAB11FIP5, RAB20, RAB29, RAB31, RAB35, RAB3B, RAB3IL1, RAB5C, RALGAPA2, RALGPS2, RAP1GAP2, RARG, RASGEF1A, RASL11A, RASSF5, RAVER1, RAVER2, RBM12, RBM47, RBMS2, RBPMS2, RCAN3, RELB, RELT, REN, RETSAT, RFT1, RFWD3, RGS12, RGS14, RGS16, RGS19, RHBDF2, RHD, RHOB, RHOBTB1, RHOBTB2, RHPN2, RIOX1, RIPOR1, RITA1, RNF125, RNF130, RNF24, RNF26, RNF4, RNPS1, RPGRIP1L, RPP25, RPS6KA4, RPUSD1, RRM2, RRP1B, RTKN, RTKN2, RTN4RL1, RUNX3, S100A1, S100A10, S1PR1, SACS, SALL2, SAMD5, SAMD9L, SAPCD2, SASH1, SCAF1, SCARB1, SCARB2, SCRN1, SCRT2, SDC1, SDC2, SDC4, SELENBP1, SELPLG, SEMA4C, SEMA4F, SEMA6B, SENP5, SEPHS2, SERINC5, SERPING1, SERTAD2, SESN1, SETD7, SEZ6L2, SF3B3, SFMBT1, SGCZ, SGK3, SH3PXD2A, SH3PXD2B, SHB, SIGMAR1, SIPA1L3, SIX1, SKP2, SLAMF6, SLBP, SLC10A4, SLC12A7, SLC18A2, SLC19A1, SLC20A1, SLC22A31, SLC23A2, SLC24A2, SLC25A22, SLC27A6, SLC29A1, SLC29A4, SLC2A4RG, SLC30A3, SLC35A4, SLC35E4, SLC35F3, SLC37A1, SLC39A1, SLC40A1, SLC44A2, SLC45A3, SLC46A1, SLC4A11, SLC4A7, SLC5A3, SLC61A1, SLC66A2, SLC7A8, SLC9B2, SLCO4A1, SLCO4C1, SLIT2, SMAD1, SMG7, SMG8, SMOX, SMPD4, SNN, SNX30, SOAT1, SOCS1, SOHLH2, SORBS3, SORCS1, SOSTDC1, SOX18, SOX4, SPAG16, SPATA13, SPATA22, SPATS2L, SPHK2, SPI1, SPINDOC, SPN, SPR, SPRTN, SPRY1, SPRY2, SPTLC2, SPTY2D1, SRD5A1, SRF, SRFBP1, ST3GAL1, ST3GAL2, ST8SIA4, STAC3, STBD1, STK38L, STMN3, SUGCT, SULT1A1, SUMF1, SUPT16H, SWAP70, SYNGR1, SYNM, SYNPO, SYT10, SYT3, TAMALIN, TANC1, TANGO6, TARBP1, TATDN2, TBC1D1, TBC1D13, TBC1D16, TBC1D2B, TBCC, TBX3, TCF15, TCF4, TCF7L2, TCTN1, TEF, TELO2, TENT5B, TERT, TESC, TEX10, TEX14, TEX15, TEX19, TFDP1, TFRC, TGFBR1, TGFBR3, TGOLN2, THBD, THEM6, THPO, TIMM29, TIPARP, TLCD3A, TLR6, TM4SF19, TMCO4, TMED8, TMEFF1, TMEM109, TMEM115, TMEM14A, TMEM158, TMEM248, TMEM37, TMEM41A, TMEM51, TMEM52, TMEM54, TMEM65, TMEM97, TMPPE, TNFAIP2, TNFRSF1A, TNFRSF21, TNFRSF8, TNFSF9, TNIK, TNK2, TNPO2, TNRC18, TNS4, TOB1, TOB2, TOMM34, TONSL, TOPORS, TOR3A, TOR4A, TP53I11, TP73, TPD52L2, TPM4, TPTE, TPTEP2-CSNK1E, TRABD2A, TRAF4, TRAF5, TRAM2, TRANK1, TRAPPC10, TRERF1, TRIAP1, TRIB1, TRIB2, TRIM32, TRIM34, TRIM35, TRIM47, TRMT1, TRMT61A, TRPA1, TRPV3, TRPV4, TSC22D1, TSKU, TSPAN15, TSPAN18, TSPAN32, TSPAN33, TSPAN5, TSPAN9, TSPO, TSR1, TTYH2, TTYH3, TUBA1C, TUBB3, TUBB4A, TUBB4B, TUSC2, TWIST1, TWNK, TXNDC2, TXNDC5, TYROBP, U2AF2, UBAP2L, UBASH3A, UBTD2, UBTF, UBXN7, UGGT1, ULBP2, UMPS, UNC13A, UNC93B1, UNG, UPF1, UQCC4, URB1, URB2, USH1G, USP13, USP18, USP36, USP44, UTP20, UTRN, UXS1, VAC14, VAMP1, VANGL2, VASH2, VAV1, VAV2, VDR, VGLL4, VPS37B, VSIG10, VSIR, VWA1, WDFY3, WDR3, WDR5, WDR53, WDR54, WDR82, WIPF1, WNK2, WNT10B, WNT5B, WSCD2, WWC2, YEATS2, ZBTB24, ZBTB46, ZBTB7A, ZBTB8A, ZC3H18, ZDHHC19, ZFHX3, ZFHX4, ZFP36L2, ZMAT3, ZNF257, ZNF263, ZNF296, ZNF358, ZNF362, ZNF395, ZNF483, ZNF486, ZNF521, ZNF526, ZNF574, ZNF608, ZNF639, ZNF646, ZNF724, ZNF730, ZNF737, ZNF823, ZNRF3

Column: additional_file_7_(study_overlap)_ddaf160.xlsx-Overlap_autosomes_Up_Down-Mammary_MaSC_ML
Genes (602): AASS, ABCA3, ABLIM2, ACAD8, ACAT1, ACOXL, ACSL5, ACSS1, ACTA2, ACY3, ADAM12, ADAM8, ADAMTS12, ADAMTS9, ADAMTSL1, ADAMTSL3, ADAP2, ADCY1, ADD2, AFDN, AHRR, AIF1L, AKR1B1, ALDH1A3, ALDH1L2, ALDH3A1, ALG9, AMOTL1, ANAPC15, ANKRD1, ANKRD18B, ANKRD33B, ANKRD49, ANO1, ANXA11, ANXA6, AP5Z1, APLP2, APOBEC3G, ARAP1, ARCN1, ARG2, ARHGAP40, ARHGEF12, ARHGEF17, ARL9, ARRDC1, ARVCF, ASRGL1, ATL3, ATM, ATP2C2, ATP5MG, ATP6V0E2, B3GAT3, B3GNT7, BACE1, BAD, BAHCC1, BATF2, BCL2L1, BCL9L, BIRC3, BLVRA, BMPER, BSCL2, BSG, BSPRY, BST1, BTG2, BUD13, C11orf52, C11orf71, C11orf86, C1GALT1, C2CD2L, CACNG8, CADM3, CADPS2, CALR, CAMK2B, CAMK4, CAPN1, CARD11, CBL, CBS, CCDC126, CCDC152, CCDC82, CCDC85A, CCM2, CCND1, CCND2, CCZ1B, CD70, CD74, CDC42EP2, CDH11, CDK13, CDKN1A, CDON, CEP164, CFH, CGN, CHAC1, CHEK1, CHLSN, CHST12, CHST6, CIITA, CKB, CLDN1, CLMP, CLPB, CLU, CMPK2, COA1, COBL, COL13A1, COL18A1, COL6A2, COL6A3, COMMD5, CORO1B, CPLX1, CPPED1, CPVL, CRACR2B, CRISPLD1, CRISPLD2, CSF3, CST3, CTBS, CTTN, CUL5, CUL9, CWC15, CWF19L2, CXCL5, CXCR2, CYFIP2, CYP2E1, CYP4V2, DAGLB, DBNDD1, DBNL, DCPS, DDAH1, DDR2, DDX6, DIRAS3, DKK3, DPF2, DPP3, DPP4, DPY19L2, DPYSL2, DPYSL3, DPYSL4, DRC11, DSCAM, EDIL3, EEF1A2, EFEMP2, EFHD1, EHBP1L1, EHD1, EI24, EIF2AK1, EMX1, EPDR1, EPHA5, EPHX1, ERICH5, ETS1, EZR, FADD, FADS2, FADS3, FAM220A, FAM89B, FBLN1, FBLN7, FBXL18, FCHSD2, FDX1, FEZ1, FIGNL1, FKBP14, FKBP2, FKBP9, FMNL1, FN3K, FOXF2, FOXRED1, FOXRED2, FRMD3, FRMD4A, FRY, FST, FSTL1, FUCA2, FUT2, FUT3, FYRD1, G0S2, GAL3ST4, GALC, GALNT5, GAMT, GANAB, GARS1, GATA2, GDF15, GET4, GGT1, GGT5, GGT7, GLIS1, GNA12, GNG11, GOLGA7B, GPC1, GPR37, GPX3, GRB10, GRHL3, GSDME, GUCY1B1, H1-0, H2AZ2, H2BC12, HCLS1, HECW2, HEPHL1, HERPUD2, HES7, HFE, HHIP, HIBADH, HMBS, HOXB7, HOXB9, HS3ST1, HTATIP2, HTRA1, IFITM1, IFT46, IGF2BP3, IGFBP2, IGFBP4, IGFBP7, IGFL1, IGFN1, IGHMBP2, IL18, IL32, IL6, IL7, INHBA, INTS1, INTS15, INTS5, IRAK3, ISYNA1, ITGB8, KAT5, KATNAL2, KBTBD2, KDELR2, KLHL7, KLK10, KMT2A, KRT8, KRTCAP3, KSR1, LAMA4, LAMP3, LAMTOR1, LAYN, LGR4, LIMCH1, LMX1B, LOC114841035, LOC728392, LOXL2, LRIG1, LRP5, LRPAP1, LRRC7, LSR, LTO1, LUM, LYNX1, LYPD1, MAB21L4, MACC1, MAD1L1, MAL2, MAN1A1, MAP2K3, MAP3K11, MAP6, MARCHF4, MARCO, MARK2, MCAM, MED17, MEF2C, MEGF6, MESP1, MFNG, MGARP, MIOS, MMP1, MMP15, MMP25, MPLKIP, MPZL3, MRM2, MRPL32, MRPS24, MSANTD2, MTA2, MUS81, MX2, MYEF2, NAAA, NACAD, NADSYN1, NCAPD3, NCOA5, NDUFS8, NDUFV1, NECTIN2, NFKBIE, NFRKB, NGFR, NIBAN1, NIBAN2, NID2, NKAPD1, NKX3-1, NLRP3, NLRX1, NNMT, NPAT, NPDC1, NPNT, NPTX1, NR2F1, NRGN, NRIP3, NRP2, NT5C3A, NUDCD3, NUDT22, NUDT8, NUMA1, NUP210, OAF, OCLN, OGDH, OSBPL3, OTUB1, OXTR, P2RY6, P3H2, P3H3, PACS1, PACSIN1, PAFAH1B2, PANX1, PAPPA, PCDHB16, PCDHB2, PCNX3, PCOLCE2, PCSK7, PCSK9, PDE1C, PDE4A, PDGFA, PDGFB, PDGFRA, PDGFRB, PDLIM1, PDLIM2, PGAP4, PGF, PHLDB1, PITPNM1, PLAAT3, PLAAT4, PLBD1, PLCB3, PLEC, PLEKHA6, PLSCR4, PMS2, PNMA2, PODXL, POGLUT3, PPIA, PPME1, PPP1R14C, PPP2R1B, PPP2R2C, PPP6R3, PRKAR1B, PRKCD, PRRT3, PSMA2, PSTPIP1, PTX3, PUS3, PXDN, RAB17, RAB1B, RAB3IP, RAB43, RAB6A, RAB6B, RAC1, RALA, RALGPS1, RAMP1, RASGRP2, RASIP1, RASL11A, RBM14-RBM4, RBM4, RBM7, RCN3, RDX, REEP2, RELA, RETREG1, REXO2, RGS10, RIPK4, RIPOR2, RNASEH2C, RNF121, RNF150, RNF180, RNF214, RNF216, RNF26, ROBO3, ROR2, RPS6KA2, RPUSD4, RTN3, SART1, SATB2, SCN9A, SCRN1, SCYL1, SDHD, SDR16C5, SECTM1, SEPTIN7, SERPINB1, SERPINB2, SIAE, SIGIRR, SIK2, SIK3, SIM2, SIPA1, SIRAL1, SIX1, SLC12A7, SLC15A3, SLC25A4, SLC27A2, SLC2A3, SLC2A8, SLC35F2, SLC37A2, SLC43A1, SLC45A4, SLC48A1, SLC4A11, SLC52A3, SLC7A2, SLCO4A1, SLFN11, SLFN13, SMIM10L3, SMIM24, SNX15, SNX19, SNX8, SORL1, SOX13, SRPRA, SRSF8, ST14, ST3GAL4, STARD10, STC2, STK40, STOM, STT3A, STXBP6, SUN1, SVEP1, SYT12, SYTL3, SYVN1, TAX1BP1, TBCEL, TBCEL-TECTA, TENT5B, TESMIN, TFAP2C, TGFA, TGM2, THEM6, THSD4, THY1, THYN1, TINAGL1, TIRAP, TM7SF2, TMED4, TMEM125, TMEM200A, TMEM204, TMEM218, TMEM229B, TMEM25, TMEM51, TNFRSF9, TNIP3, TNRC18, TNS3, TOP6BL, TOR4A, TP73, TPCN2, TRA2A, TRIB2, TRIML2, TRPM3, TSPAN13, TSPAN18, TST, TTC12, TTYH3, TUBA1A, TUBB2B, UBA7, UBE4A, UBTD1, UBXN1, UCHL1, UNC93B1, UPP1, URGCP, URGCP-MRPS24, USP28, UST, VCAM1, VPS26B, VPS41, VPS51, WIPF3, WNT5B, WNT6, WNT7B, WT1, WTIP, YAP1, YKT6, ZDHHC11B, ZDHHC4, ZFAND2A, ZFHX3, ZFYVE28, ZIK1, ZMIZ2, ZNF202, ZNF239, ZNF300, ZNF316, ZNF429, ZNF433, ZNF488, ZNF563, ZNF569, ZNF570, ZNF626, ZNF677, ZNF793, ZNF804A, ZNF880, ZNHIT2, ZNHIT6, ZPR1
